Paper: PMC12451251
Source: Rummagene, which extracts columns of genes from supplementary tables. Genes are given as human symbols even where the study used another organism, and not in the table's order.

Column: BMRI-2025-9283631.nxml-Table_1-Exposure_factor
Genes (5): AKT1, AKR1C1, SMO, AKR1C2, ABCC1

Column: BMRI-2025-9283631-s001.xlsx-Target-STAT3; BMRI-2025-9283631-s001.xlsx-Target-Drug
Genes (398): MTOR, ESR1, SCN9A, CDK4, CYSLTR1, PYGL, IKBKE, OPRL1, CA7, MAP2K1, TACR1, CA12, SERPINE1, CA1, DRD3, ADRA2B, HSP90AA1, IL2, AURKA, NR1I2, NQO2, TERT, CHEK1, CACNA1H, NTRK1, MAOA, S1PR3, ADK, EPHX2, CLK1, AKR1B1, MERTK, HIF1A, CLK2, NTRK2, PFKFB3, PIM1, UPP1, HK1, CMA1, CYP24A1, ADA, CYP51A1, PTK2, TIE1, CA3, ALOX5, TBXAS1, IL6ST, SOAT1, GRIN2A, SLC10A2, FNTB, FOXO1, GABRA5, NR3C2, ITGAL, TGFBR1, CA4, LNPEP, GABRA1, ADRA2C, MAP4K2, FGFR4, NEK6, PIK3CD, RORA, ACHE, ROCK1, ADAM17, AR, FAAH, IGF1R, RORC, TNF, ESRRB, IDH1, VEGFA, PTAFR, ICAM1, PTPN2, PIK3CG, SLC6A2, LCK, CSF1R, OGA, ADORA1, F2, CYP1A2, CYP19A1, TOP1, CNR1, MDM4, BMX, MCL1, OPRK1, ESRRA, TAS2R31, AMPD3, HSD11B1, SMO, PTPN11, CYP1B1, SLC28A2, PIK3CA, DRD2, CHRM2, PIK3CB, MAPK8, CTSB, GPR35, MAPK3, CRHR1, ARG1, CA6, AMY1A, CYP17A1, CSNK1D, GAPDH, HTR6, MTNR1B, PTGES, ADRA1D, CA5A, ITGB2, TYMS, CDC25A, CYP2C19, NEK2, ALDH2, MMP9, CXCR1, OXTR, TYRO3, MMP2, ALOX12, PGGT1B, CCND3, GBA1, LRRK2, MMP3, MPG, CYP3A4, PDK1, PTPRS, SRC, CDC25B, PSEN1, AKR1B10, TTR, CNR2, HTR2A, GABRA3, NEK1, PIK3R1, ALPL, WEE1, CLK4, PRKDC, ABCG2, MET, SYK, AKT1, CDK9, CDK3, HDAC2, PDE2A, HPSE, FGR, JAK2, CYP2C9, CCNE1, PTGS2, TBK1, BRAF, TAOK3, GRM1, POLB, AKR1C1, VDR, ROS1, GRK1, CFD, CD38, CCND2, FLT3, PKN1, MAPT, NOX4, ROCK2, ALOX5AP, GRK2, HSPA8, MTNR1A, EPHA2, CES2, AVPR1A, NUAK1, PRKCZ, PGR, DNM1, CCNB1, CDK2, TRPV1, FGF2, F10, SOAT2, LGALS8, ADORA2A, CAMK2B, SHH, CA14, AKR1C2, PLK1, APP, CYP11B2, GRK6, ZAP70, ABCB1, CHRM3, GLO1, XDH, SHBG, P2RX3, FOLH1, LGALS4, SLC22A12, PNMT, CDK1, AHR, ABCC1, ALOX15, APH1A, PRKCH, PITRM1, DRD1, NTRK3, SLC5A2, CYP2D6, RPS6KA3, PLA2G2A, CA9, APH1B, INSR, CA13, CHRM1, SLC6A9, PSEN2, AKR1C4, ELANE, MAOB, CCNA1, NR1H2, SRD5A2, PTGS1, CCNA2, MMP1, GCGR, KDR, PARP1, PTGER1, KIT, MYLK, GRIA2, MCHR1, GBA2, MAPK14, PRKCA, AKR1A1, CDK5R1, DUSP3, LSS, TACR2, ADORA2B, BCL2, NMUR2, MMP8, GRM2, HTR2C, CDK8, HSD17B2, NCSTN, S1PR1, FGFR3, SERPINA6, ABL1, FLT1, NR1H3, SLC6A3, CTSL, CCND1, MMP7, PLA2G1B, SLC6A4, TLR9, CSNK2A1, PDE4B, SIGMAR1, BCHE, UGT2B7, AURKB, DCTPP1, HDAC6, KCNA3, HDAC8, CA2, EGFR, PTPN1, SLC29A1, LYN, REN, RIPK2, F7, AVPR2, F3, PDE3B, HTR1B, PRCP, OPRD1, ADRA2A, RASGRP3, CDK6, SLC5A1, TYR, KCNH2, DAPK1, PDE10A, TNKS2, FASN, NR1H4, MAPK11, JAK3, NR3C1, MAPK1, DYRK1A, PRF1, STAT3, TYMP, TNKS, GABRG2, HK2, ERN1, DYRK1B, CFTR, MDM2, LTB4R, MAPK9, MST1R, CTSD, VCP, BACE1, CCNB3, PSENEN, SRD5A1, AGTR2, RET, DGAT1, CDK5, FNTA, PDE5A, MPO, GSK3B, HSP90AB1, AKR1C3, HSD11B2, PDE3A, ALK, HDAC1, HSD17B1, AXL, MMP12, ADORA3, CYP11B1, SLC10A1, GRIN1, DHFR, ANPEP, HTR2B, DAO, MMP13, CACNA2D2, PDGFRB, DRD4, GABRB3, OPRM1, BCL2L1, PRKACA, ESR2, HSD3B2, NOS2, CCR1, CACNA2D1, CCNB2, TAOK1, FGF1, LGALS3, ADRA1A, HSD17B14

Column: BMRI-2025-9283631-s001.xlsx-Target-Intersection_target
Genes (253): VDR, PTPN11, PTK2, PSEN2, FLT1, HTR2C, ALOX5AP, UGT2B7, NR1H4, TYMP, PTGS2, BMX, FGR, CFD, F10, PDE4B, ADRA2A, POLB, PITRM1, HSD11B1, VEGFA, SHBG, MET, CYP11B1, ADORA2A, CCNE1, MAPK8, CNR2, CFTR, TYMS, STAT3, LTB4R, HSD3B2, BRAF, NR3C2, GABRA5, AKT1, TNF, CXCR1, CD38, FOXO1, PRF1, KDR, RET, PTGES, APH1B, PDE10A, TACR1, NTRK3, AKR1B1, BCHE, FASN, MMP2, HDAC2, PTPN1, DYRK1A, AKR1C2, FGFR4, CYP2D6, CHEK1, HTR2A, CCR1, PDGFRB, DHFR, NCSTN, PGR, CNR1, BCL2, RPS6KA3, HDAC1, CSF1R, NEK1, LYN, SLC6A4, MMP12, LGALS3, MMP9, CCNA2, CYP19A1, ITGAL, IL2, AKR1C1, PTGS1, APH1A, OPRM1, PARP1, AVPR1A, NOX4, FGF1, NOS2, AVPR2, XDH, SLC10A1, MPO, NMUR2, MAPK1, SYK, KIT, ADAM17, SERPINE1, CMA1, HTR1B, GPR35, IGF1R, DGAT1, CDK2, EGFR, RORC, BACE1, CSNK1D, AKR1C4, PTPN2, PTGER1, OGA, MPG, ZAP70, HSD11B2, CRHR1, MDM2, NTRK2, NR1H3, ALOX12, PSEN1, SMO, ESRRB, CYP3A4, TTR, PSENEN, FLT3, MDM4, DCTPP1, ADA, PTPRS, SHH, TAOK3, ADORA1, MAP2K1, MTOR, ERN1, OPRD1, ESRRA, ALOX15, MAPT, CCND1, NR1H2, F2, ALOX5, SCN9A, LCK, PRKACA, F3, ADORA3, CCNB1, PDE3A, MAPK14, NR1I2, HSPA8, MCL1, ALDH2, ADORA2B, PIK3CG, CYP1B1, GLO1, DRD4, HSP90AA1, TBXAS1, PIK3R1, SRC, FAAH, PRKCA, MMP13, GCGR, GAPDH, TERT, ABCB1, TYR, HIF1A, MYLK, RORA, PIK3CA, ESR1, CA4, CSNK2A1, AGTR2, MAPK3, CYP11B2, AKR1A1, CTSB, INSR, IL6ST, PDE2A, CTSL, HPSE, DRD2, ICAM1, ITGB2, ABL1, GSK3B, CA2, NR3C1, APP, CACNA2D1, PIK3CD, ELANE, MMP7, SLC5A1, REN, CACNA1H, MST1R, SIGMAR1, GABRB3, PYGL, AR, MAP4K2, ESR2, CA1, PIK3CB, ADRA1A, CYP17A1, MTNR1B, FGFR3, F7, CYP1A2, CTSD, SRD5A2, S1PR1, MMP1, AHR, MMP8, ABCG2, MMP3, CYP2C9, SRD5A1, SERPINA6, SLC10A2, NTRK1, MAPK11, ABCC1, TYRO3, CYP24A1, OXTR, GABRA1, TRPV1, TLR9, ALPL, CDK5, TGFBR1, BCL2L1, TNKS, PRKDC, FGF2, JAK2, VCP

Column: BMRI-2025-9283631-s001.xlsx-Target-Core_target
Genes (18): PIK3R1, PRKACA, STAT3, PIK3CD, KDR, JAK2, IGF1R, ESR1, EGFR, SRC, MAPK1, PTK2, PTPN11, MAPK3, AKT1, PIK3CA, HSP90AA1, PIK3CB
